Paper: PMC2361432
Source: Rummagene, which extracts columns of genes from supplementary tables. Genes are given as human symbols even where the study used another organism, and not in the table's order.

Column: 6604143x1.xls-base_metilación-Gene_Downstream
Caption: Click here for additional data file
Genes (26): MIDEAS, NRROS, GDAP2, TRH, PPP2CA, AFG1L, MEIS2, CTNNAL1, JAK2, ATP8A2, CD83, POLR2D, NR5A2, ACKR3, MARK3, SOX9, RFX4, BDNF, PMF1, ZNF483, MDGA2, MYG1, CHRM3, NALCN, HNRNPH2, ULK4

Column: 6604143x1.xls-base_metilación-Gene
Caption: Click here for additional data file
Genes (25): CTNNAL1, CD83, HNRNPH2, NR5A2, ATP8A2, VIPR2, MEIS2, NALCN, RFX4, NRROS, MYG1, REEP2, SOX9, AFG1L, PMF1, MARK3, ACKR3, GDAP2, MDGA2, ZNF483, BDNF, TRH, POLR2D, PPP2CA, JAK2

Column: 6604143x1.xls-ord_localización_crom-Gene_Downstream; 6604143x1.xls-Affy-Gene_Downstream
Caption: Click here for additional data file
Genes (30): GLA, SOX9, GDAP2, MEIS2, NALCN, TRH, MARK3, NRROS, ZNF483, ULK4, CHRM3, ACKR3, SNX3, CDK13, MDGA2, CD83, ATP8A2, PMF1, MYG1, PPP2CA, HNRNPH2, MIDEAS, RFX4, WDR3, POLR2D, NR5A2, AFG1L, CTNNAL1, BDNF, JAK2

Column: 6604143x1.xls-ord_localización_crom-Gene_Upstream; 6604143x1.xls-Affy-Gene_Upstream
Caption: Click here for additional data file
Genes (7): PFDN5, KDM3B, SIRPA, SULT1C2, ESPL1, ECPAS, CTNNB1
